Paper: PMC8617562
Source: Rummagene, which extracts columns of genes from supplementary tables. Genes are given as human symbols even where the study used another organism, and not in the table's order.

Column: ol-23-01-13138.nxml--Name
Caption: for 20 sec (a total of 40 cycles). The oligonucleotide primers are displayed in **Table I**  Primers for qPCRSELEForwardReverseMUC20ACTL10EFHD1RGS9GAPDH
Genes (6): RGS9, MUC20, GAPDH, SELE, EFHD1, ACTL10
